Source: Rummagene, which extracts columns of genes from supplementary tables. Genes are given as human symbols even where the study used another organism, and not in the table's order.

Genes (568): A2M, ABCC3, ABHD12, ABHD2, ACAA2, ACE, ACO1, ACOT13, ACOT7, ACP2, ACP5, ACTN1, ADA2, ADAMDEC1, AGPAT2, AIF1, AKR1A1, AKR1B1, ALAS1, ALCAM, ALDH1A1, ALDH2, ALDOA, ALOX5, ANPEP, ANXA2, ANXA4, ANXA5, AP2S1, APLP2, APOC1, APOE, ARHGAP18, ARHGEF10L, ARPC1B, ASAH1, ATF3, ATG7, ATOX1, ATP1B3, ATP5F1B, ATP5MC3, ATP5PD, ATP6AP1, ATP6AP2, ATP6V0B, ATP6V0C, ATP6V0D1, ATP6V0E1, ATP6V1A, ATP6V1B2, ATP6V1D, ATP6V1F, AVPI1, AXL, BASP1, BCAP31, BCAT1, BHLHE41, BLOC1S1, BLVRB, BRI3, C1QA, C1QB, C1QC, C1orf162, C1orf54, C2, C3AR1, C5AR1, CA2, CALM2, CALR, CALU, CAMK1D, CAMP, CANX, CAPG, CAPZA2, CAVIN3, CBR1, CCL18, CD14, CD151, CD300LF, CD4, CD40, CD44, CD58, CD59, CD63, CD68, CD74, CD81, CD84, CD86, CD9, CEBPA, CFD, CHCHD10, CHCHD6, CHI3L1, CHIT1, CIAO2A, CIRSR, CISD2, CLEC10A, CLEC4E, CLEC7A, CLIC2, CLTA, COL6A1, COL6A2, COLGALT1, COMT, COPRS, CORO1B, CORO1C, COX5A, COX5B, COXFA4L3, CPM, CPVL, CREG1, CRIP1, CSF1R, CST3, CSTB, CTNNA1, CTSA, CTSB, CTSC, CTSD, CTSH, CTSK, CTSL, CTSS, CTSZ, CXCL10, CXCL16, CXCL9, CYB5A, CYBA, CYBB, CYC1, CYFIP1, CYP27A1, DAB2, DBI, DDRGK1, DHRS4, DNASE2, DNASE2B, DNPH1, DPP7, DPYSL2, DST, DUSP23, DYNLL1, ECHS1, EIF4EBP1, ELOB, EMC3, EMC7, EMP1, ENG, ENO1, EPHX1, EPSTI1, ERP44, FABP3, FABP5, FBP1, FCER1G, FCGR1A, FCGR2A, FCGR2B, FCGRT, FCHO2, FDX1, FERMT3, FEZ2, FILIP1L, FLNA, FMNL2, FN1, FPR3, FTH1, FTL, FUCA1, FUOM, G0S2, GAA, GABARAP, GBP1, GCHFR, GGTA1, GK, GLA, GLB1, GLIPR2, GLRX, GLUL, GM2A, GMPR, GNAI2, GNAS, GNB4, GNS, GPCPD1, GPNMB, GPX1, GPX3, GPX4, GRB2, GRINA, GRN, GSN, GSTO1, GSTP1, GUSB, HADHB, HAVCR2, HCK, HEBP1, HEXA, HEXB, HLA-A, HLA-DMA, HLA-DMB, HLA-DOA, HLA-DPA1, HLA-DPB1, HLA-DQA1, HLA-DQA2, HLA-DQB1, HLA-DQB2, HLA-DRA, HLA-DRB1, HLA-DRB5, HM13, HMOX1, HNMT, HSD11B1, HSD17B14, HSD17B4, HSD3B7, HSP90AA1, HSP90AB1, HSPA1A, HSPB1, HSPE1, HYAL2, IDH1, IFI27, IFI30, IFI6, IFNGR1, IGSF6, IL13RA1, IL18, IL3RA, IL4I1, ISCU, ISOC2, ITGAM, ITGAX, ITGB2, ITM2B, JPT1, KCNMA1, KCTD12, KLF4, KYNU, LACTB, LAIR1, LAMP1, LAMP2, LAMTOR2, LAP3, LGALS1, LGALS2, LGALS3, LGALS3BP, LGALS9, LGMN, LHFPL2, LILRB3, LILRB4, LILRB5, LIMS1, LIPA, LRP1, LRPAP1, LRRFIP1, LTA4H, LY86, LY96, LYSET, LYZ, MACROH2A1, MAFB, MAN2B1, MARCKS, MARCO, MCEMP1, MCOLN1, MDH1, ME1, MFSD1, MFSD12, MGAT1, MGLL, MGST1, MGST2, MGST3, MICOS13, MMP14, MMP9, MNDA, MRAS, MRC1, MRTO4, MS4A4A, MS4A6A, MS4A7, MSR1, MTCH2, MTX1, MVP, MX1, MYDGF, MYL6, MYOF, NAA20, NAGK, NANS, NCEH1, NCF1, NCF2, NCK1, NDUFA12, NDUFAB1, NDUFB2, NDUFB9, NDUFS3, NDUFS8, NEK6, NME1, NOP10, NPC2, NPL, NR1H3, NTAN1, NUPR1, OAS1, OLR1, OSBPL1A, OSCAR, P2RX4, PALLD, PAPSS1, PARVB, PCBD1, PCK2, PDIA6, PDK4, PDLIM1, PDLIM7, PDXK, PEA15, PEPD, PFKP, PGD, PHLDA3, PILRA, PKM, PLA2G2D, PLA2G7, PLAUR, PLBD1, PLD3, PLEKHB2, PLEKHO1, PLPP3, PLSCR1, PLXDC2, PMP22, POMP, PPARG, PPIC, PPT1, PRCP, PRDX1, PRDX3, PRDX4, PRXL2A, PSAP, PSMA3, PSMA6, PSMA7, PSMB1, PSMB3, PSMB5, PSMB6, PSMD8, PSME2, PTAFR, PTGDS, PTMS, PTPMT1, PTTG1IP, PYCARD, QPCT, RAB11FIP1, RAB13, RAB1A, RAB20, RAB31, RAB32, RAB5C, RAB7A, RAC1, RALA, RARRES1, RASSF4, RBM47, RBP4, RDX, REEP5, RENBP, RETN, RGCC, RHEB, RHOA, RHOB, RILP, RMDN3, RNASE1, RNASE6, RNF13, RNF130, RNF149, RNH1, RPS27L, RRAGD, RRAS, RTN4, S100A10, S100A11, S100A13, S100A6, SCARB2, SCCPDH, SCD, SCPEP1, SDC2, SDCBP, SDHB, SDSL, SERF2, SERPINA1, SERPINF1, SERPING1, SFTPC, SGK1, SGMS2, SH3BGRL, SH3BGRL3, SHTN1, SIRPA, SLAMF7, SLAMF8, SLC11A1, SLC15A3, SLC16A3, SLC1A3, SLC25A5, SLC29A1, SLC31A1, SLC31A2, SLC38A6, SLC3A2, SLC40A1, SLC49A3, SLC7A7, SLCO2B1, SMCO4, SMIM30, SMS, SNX10, SNX2, SOAT1, SPARC, SPG21, SPI1, SPP1, SQOR, SQSTM1, SSR3, STAT1, STEAP3, SYNGR2, TAGLN2, TALDO1, TBC1D2, TCEAL4, TCN2, TFEC, TFRC, TGFBI, THEMIS2, TIMM8B, TIMP2, TM6SF1, TMBIM1, TMBIM6, TMED10, TMED9, TMEM147, TMEM14C, TMEM176A, TMEM176B, TMEM205, TMEM51, TMEM70, TMSB10, TMSB4X, TNFAIP2, TNFSF12, TNFSF13B, TNS1, TOR3A, TPP1, TREM1, TREM2, TRIP6, TSC22D1, TSPAN4, TSPO, TUBA1B, TUBA1C, TUBB6, TWF2, TXN, TXNDC17, TXNRD1, TYMP, TYROBP, UBD, UBE2E2, UNC93B1, UQCRC1, UROD, VAMP5, VAMP8, VAT1, VDAC1, VIM, VKORC1, VOPP1, VPS29, VSIG4, WARS1, YBX1, YWHAH, ZFAND5, ZNF385A
Column: NIHMS1624031-supplement-1624031_Supp_Tab4.xlsx-Cluster_54-TREM2_Dendritic
Caption: SCN7A and glutamate receptor GRIA1 suggest alveolar fibroblasts are excitable cells with glutamatergic input (**Supplementary Table 4**)

Genes (552): ABHD5, ABTB1, ACAP2, ACSL1, ACTB, ACTR2, ADA2, ADAM10, ADGRE2, ADM, AGFG1, AGO4, AGTPBP1, AGTRAP, AHNAK, AHR, AIF1, ALDOA, ALKBH7, ANP32A, AOAH, AP1S2, AP2S1, APAF1, APLP2, APOBEC3A, AQP9, ARF5, ARID1A, ARLN, ARPC3, ARPC4, ARRB2, ASAH1, ASGR1, ASPH, ATG3, ATP5F1D, ATP5F1E, ATP5MC2, ATP5ME, ATP5MG, ATP5MJ, ATP5PB, ATP6AP2, ATP6V0B, ATP6V0C, ATP6V0D1, ATP6V0E1, ATP6V1B2, AZI2, BACH1, BASP1, BCL2A1, BLOC1S1, BLVRB, BNIP3L, BRI3, BST1, C19orf38, C1orf162, C5AR1, C9orf72, CALHM6, CALM2, CANX, CAPNS1, CARD16, CARS2, CASP1, CAST, CATSPER1, CBX3, CCDC69, CCNY, CCR1, CCR2, CD14, CD163, CD1D, CD300E, CD300LF, CD302, CD33, CD36, CD4, CD48, CD55, CD86, CD93, CDA, CDC42, CDC42EP3, CEBPB, CEBPD, CFD, CFP, CHP1, CHST15, CIMAP1B, CKAP4, CLEC12A, CLEC4A, CLEC4D, CLEC4E, CLEC7A, CLTA, CLTC, CNPY3, COTL1, COX4I1, COX6B1, COX7B, COX7C, CPD, CPPED1, CPVL, CR1, CREB5, CREG1, CRISPLD2, CRTAP, CSF3R, CSGALNACT2, CST3, CSTA, CTNNA1, CTSS, CUX1, CYB5R4, CYBA, CYBB, CYP1B1, CYRIA, DAZAP2, DENND10, DICER1, DMXL2, DOCK2, DOK3, DPYD, DPYSL2, DUSP1, DUSP6, EFHD2, EGR1, EHBP1L1, EIF1, EIF2S3, EIF3K, EIF3M, EIF4E3, EIF4EBP1, EIF4EBP2, ELOB, EMILIN2, ENTPD1, ENY2, EREG, ETS2, EVI2A, EVI2B, F5, FAM120A, FAR1, FBXL5, FCAR, FCER1G, FCGR1A, FCGR2A, FCGRT, FCN1, FES, FGD2, FGD4, FGL2, FGR, FKBP1A, FKBP5, FLNA, FOS, FPR1, FPR2, FTL, FYB1, G6PD, GABARAP, GAPDH, GAPT, GAS7, GASK1B, GCA, GDI2, GK, GLIPR1, GLRX, GLT1D1, GMFG, GNAI2, GNAQ, GNB1, GNS, GPBAR1, GPCPD1, GPX1, GRK2, GSTP1, GYG1, H2AJ, H3-3A, HACD4, HADHB, HBA2, HBB, HBEGF, HCK, HEBP1, HEBP2, HIPK3, HK2, HLX, HMGB2, HNMT, HNRNPD, HPSE, HRH2, HSBP1, HSD17B11, IFI30, IFNGR1, IFNGR2, IGSF6, IL13RA1, IL17RA, IL1R2, IL6R, INSR, IQGAP1, IRAK3, IRS2, ITGAM, IVNS1ABP, JAML, JDP2, JMJD1C, KCNE3, KCTD12, KIAA0930, KLF4, KLHL8, KYNU, LAMTOR1, LAMTOR2, LAMTOR4, LAMTOR5, LCP1, LENG8, LGALS1, LGALS2, LGALS9, LILRA2, LILRA5, LILRA6, LILRB2, LILRB3, LMO2, LPGAT1, LRP1, LRRC25, LRRK2, LSM6, LST1, LTA4H, LTB4R, LY86, LY96, LYN, LYZ, MACROH2A1, MAFB, MAP3K1, MAP3K2, MAP3K20, MAP3K8, MAP4K4, MAPK14, MARCHF1, MAT2A, MBD2, MBNL1, MBOAT7, MCL1, MEF2A, MEF2C, MEGF9, METTL9, MFSD1, MGST1, MGST2, MICOS10, MIDN, MIS18BP1, MNDA, MOB3A, MPEG1, MS4A6A, MSN, MSRB1, MT2A, MTMR11, MXD1, MYO1F, NAA38, NAAA, NACC2, NADK, NAIP, NAMPT, NBPF14, NCF1, NCF2, NCOA4, NDUFA11, NDUFA13, NDUFA3, NDUFB1, NDUFB11, NDUFS7, NFAM1, NFE2, NFIL3, NICOL1, NLRP3, NOTCH2, NPC2, NRG1, NRGN, NUDT16, NUMB, NUP214, OAZ1, OSCAR, P2RY13, PABPC1, PADI4, PCBP1, PCBP2, PECAM1, PELI1, PER1, PET100, PFDN5, PGAM1, PGD, PGLS, PHC2, PICALM, PILRA, PLBD1, PLEC, PLEKHO1, PLSCR1, PLXDC2, PLXNC1, POLE4, POLR1D, POLR2L, POU2F2, PPIF, PPM1F, PPT1, PRAM1, PRELID1, PREX1, PRKAG2, PRKCB, PSAP, PSTPIP1, PTBP3, PTEN, PTP4A2, PTPN2, PTPRE, PYCARD, PYGL, QKI, QPCT, RAB24, RAB27A, RAB31, RAB32, RAB3D, RAC1, RASSF2, RASSF3, RBM47, RBMS1, RBP7, RETN, RFLNB, RGS18, RGS2, RHOA, RHOG, RHOQ, RILPL2, RIN3, RIPOR2, RNASE2, RNASE6, RNASEK, RNF130, RNF144B, RNF149, ROGDI, RPL28, RPL39, RPLP1, RPS13, RPS24, RPS9, RTN3, RXRA, S100A12, S100A4, S100A6, S100A8, S100A9, SAP30, SAT1, SAT2, SCAND1, SCIMP, SCO2, SCPEP1, SEC11A, SEC61G, SELL, SERF2, SERP1, SERPINA1, SERPINB1, SH3BGRL3, SHKBP1, SIRPB1, SKAP2, SLC11A1, SLC12A6, SLC1A3, SLC24A4, SLC25A37, SLC25A6, SLC2A3, SLC36A4, SLC38A2, SLC7A7, SLC8A1, SMAP2, SMARCD3, SMCO4, SMIM26, SNRPE, SNX27, SOCS3, SORL1, SPG21, SPI1, SPTLC2, SRGAP2B, SSH2, STK17B, STK24, STMP1, STX11, STXBP2, SULF2, SULT1A1, SUPT4H1, SYF2, SYK, TALDO1, TBCA, TBL1X, TET2, TET3, TFEC, TGFBI, THBD, THBS1, TIMM13, TIMP1, TIMP2, TKT, TLE4, TLR2, TLR4, TLR8, TMBIM4, TMEM167A, TMEM170B, TMEM205, TMEM91, TMSB10, TMT1A, TNFAIP2, TNFRSF1A, TNFRSF1B, TNFSF10, TNFSF13B, TPP1, TPT1, TRAPPC5, TRIB1, TRIM25, TRIP12, TRMT1, TSEN34, TSPO, TYMP, TYROBP, UBA52, UBE2D1, UBE2R2, UBR4, UBXN11, UPP1, UQCR11, UQCRB, UQCRC1, UQCRH, USP15, USP3, VAMP5, VAPA, VCAN, VMA21, VMP1, VNN1, VNN2, VSIR, VSTM1, XRN2, YBX3, ZBED11, ZDHHC20, ZEB2, ZFAND5, ZFP36L1, ZNF106, ZNF385A, ZNF467, ZYX
Column: NIHMS1624031-supplement-1624031_Supp_Tab4.xlsx-Cluster_55-Classical_Monocyte
Caption: SCN7A and glutamate receptor GRIA1 suggest alveolar fibroblasts are excitable cells with glutamatergic input (**Supplementary Table 4**)

Genes (723): ABCA1, ABL2, ACOD1, ACSL1, ACSL3, ACSL4, ACSL5, ACTB, ACTG1, ACTN1, ACTR2, ACTR3, ADA, ADA2, ADAM17, ADAM19, ADAM8, ADAM9, ADGRE2, ADM, AGFG1, AGO2, AHR, AIF1, AK4, ALOX5AP, AMPD3, ANGPTL4, ANPEP, ANTXR2, ANXA2, ANXA5, APLP2, APOBEC3A, AQP9, ARF4, ARF6, ARFGAP3, ARHGAP31, ARHGDIA, ARL4A, ARL8B, ARLN, ARPC1A, ARPC5, ARRB2, ASAP1, ASPH, ATF3, ATF5, ATF6, ATP13A3, ATP1A1, ATP1B3, ATP2A2, ATP2B1, ATP5F1E, ATP5MJ, ATP5MK, ATP6V1B2, ATP6V1C1, ATP6V1F, AZI2, AZIN1, B3GNT5, B4GALT5, BACH1, BASP1, BATF3, BAZ1A, BCAT1, BCKDK, BCL2A1, BCL3, BID, BIRC2, BNIP2, BRI3, BZW1, C1orf122, C3AR1, C5AR1, C9orf72, CAMKK2, CAPNS1, CARD19, CASP1, CASP4, CCL2, CCL20, CCL3, CCL4L1, CCL7, CCNL1, CCR1, CCRL2, CD14, CD163, CD274, CD300E, CD44, CD53, CD55, CD58, CD83, CD93, CDC42EP2, CDKN1A, CDV3, CEBPB, CEP170, CFD, CFLAR, CFP, CHD1, CHIC2, CHMP1B, CHMP4B, CHST11, CHST15, CIMAP1B, CKAP4, CLDN5, CLEC4A, CLEC4D, CLEC4E, CLEC5A, CLEC7A, CLIC1, CLIC4, CLTC, CMTM6, COX8A, COXFA4L3, CPD, CPVL, CSF2RA, CSF3R, CSNK1A1, CSRNP1, CSTA, CSTB, CTNNA1, CTNNB1, CTSB, CTSH, CTSL, CTSS, CUX1, CXCL1, CXCL10, CXCL16, CXCL2, CXCL3, CXCL8, CYBB, CYFIP1, CYRIA, CYSTM1, DAZAP2, DDX21, DDX3X, DDX3Y, DDX60L, DEFB1, DENND5A, DGAT2, DICER1, DMXL2, DNAAF1, DNAJB6, DNTTIP2, DOCK10, DOK3, DOT1L, DPH3, DPYD, DRAM1, DSE, DUSP1, DUSP6, DYSF, EAF1, ECE1, EFHD2, EHBP1L1, EHD1, EHD4, EIF1, EIF1B, EIF4E, EIF4G1, EIF4G2, ELK3, ELL, ELL2, ELOC, EMD, EMILIN2, EML4, EMP1, EMP3, ENG, ENO1, EPAS1, EPB41L3, EPSTI1, ERBIN, ERCC1, EREG, ERGIC1, ETF1, ETS2, ETV6, FAM107B, FCAR, FCER1G, FCGR1A, FCGR2A, FCGRT, FCN1, FERMT3, FFAR2, FGR, FKBP5, FLNA, FLOT1, FLT1, FMN1, FNDC3A, FNDC3B, FNIP2, FOS, FOSB, FOSL2, FPGS, FPR1, FPR2, FTH1, FURIN, G0S2, GABARAP, GABARAPL1, GADD45B, GAPDH, GBP1, GBP2, GBP5, GCA, GCH1, GK, GK5, GLIPR2, GNA12, GNA13, GNA15, GNB1, GNB4, GNG5, GPCPD1, GPR132, GPR137B, GPR183, GPR35, GPR84, GPX1, GPX4, GRAMD1A, GRB2, GRINA, GSAP, GSTO1, H3-3B, HAMP, HAVCR2, HBEGF, HCAR2, HCAR3, HCK, HCLS1, HIF1A, HIP1, HIPK2, HIPK3, HIVEP2, HIVEP3, HMGA1, HMOX1, HNRNPA2B1, HNRNPA3, HNRNPC, HNRNPM, HPSE, HS3ST3B1, HSBP1, HSPA5, ICAM1, IER3, IFI30, IFIT3, IFITM3, IFNAR1, IFNGR2, IGSF6, IL10, IL13RA1, IL1A, IL1B, IL1R1, IL1R2, IL1RAP, IL1RN, IL4I1, IL4R, IL6, IL6R, IL6ST, INSIG1, IPO7, IQGAP1, IRAK1, IRAK2, IRAK3, IRF2BP2, IRF7, IRS2, ISG15, ITGA5, ITGAV, ITGAX, ITPRIPL2, IVNS1ABP, JAK1, JARID2, KANK1, KCNN4, KCTD12, KCTD20, KDELR2, KDM6B, KDM7A, KLF10, KLHL5, KPNA4, KRAS, KYNU, LACC1, LACTB, LAIR1, LAP3, LAT2, LCP1, LCP2, LDHA, LGALS1, LHFPL2, LILRA1, LILRA5, LILRA6, LILRB1, LILRB2, LILRB3, LILRB4, LIMK2, LIMS1, LITAF, LMNB1, LRG1, LRRC8C, LST1, LY96, LYN, LYZ, MAD2L2, MAFB, MAML2, MAP1LC3B, MAP2K1, MAP2K3, MAP3K20, MAP3K7CL, MAP3K8, MAP4K4, MAPKAPK2, MAPRE1, MARCHF2, MARCKS, MARCKSL1, MAT2A, MCEMP1, MCL1, MCUB, MED13, METRNL, METTL9, MIDN, MKKS, MMP19, MPHOSPH6, MPP1, MS4A7, MSN, MT2A, MTCH1, MTF1, MTSS1, MX2, MXD1, MYD88, MYH9, MYL6, MYO1G, N4BP1, N4BP2, NABP1, NAMPT, NBN, NBPF10, NBPF14, NCF2, NCOR2, NDRG1, NDST2, NDUFV2, NECTIN2, NEK6, NFAT5, NFKB1, NFKBIA, NFKBIE, NIBAN2, NINJ1, NLRP3, NOP10, NOTCH2, NPC2, NRIP3, NUMB, NUP62, NUS1, OASL, OGFR, OLIG1, OLR1, OSM, OTUD1, P2RX4, PAK2, PARP14, PCBP1, PCNX1, PDE4A, PDE4B, PDLIM5, PDLIM7, PDSS1, PDXK, PEA15, PEDS1, PELI1, PET100, PFKFB3, PFN1, PGK1, PHC2, PHLDA2, PICALM, PID1, PIK3AP1, PIK3R5, PIM3, PITPNA, PKM, PLAUR, PLEC, PLEK, PLEKHB2, PLEKHG2, PLEKHO2, PLIN3, PLK3, PLSCR1, PMEPA1, PNP, PNPLA8, PNRC1, POMP, PPA1, PPIF, PPP1CB, PPP1R15A, PPP1R15B, PPP1R18, PPP1R3B, PPP4C, PRELID1, PRNP, PSAP, PSEN1, PSMA6, PSTPIP2, PTAFR, PTGER2, PTGS2, PTPN1, PTPN12, PTPN2, PTPRE, PTX3, PURB, PXN, QKI, QPCT, RAB10, RAB13, RAB1A, RAB20, RAB31, RAB7A, RAB8B, RABGEF1, RAC1, RALA, RALGDS, RANBP2, RAPGEF1, RAPGEF2, RARA, RASSF4, RBM17, RBM47, RBMS1, RBP7, RELB, RGCC, RGL1, RGS10, RHOA, RILPL2, RIN2, RIPK2, RNF144B, RNF145, RNF19B, ROCK1, RP2, RPS24, RPS26, RPS9, RRAGC, RTN4, RUNX1, RYBP, S100A10, S100A11, S100A12, S100A6, S100A8, S100A9, SAMSN1, SAR1A, SAT1, SAT2, SBNO2, SCO2, SDC2, SDCBP, SEC61B, SEC61G, SEMA6B, SERF2, SERP1, SERPINA1, SERPINB1, SERPINB8, SERPINB9, SFPQ, SH2B3, SH3BP2, SH3GLB1, SHOC2, SIGLEC10, SIGLEC14, SIGLEC9, SIPA1L1, SIRPA, SKI, SKIL, SLA, SLAMF1, SLC11A1, SLC15A3, SLC16A10, SLC16A3, SLC16A6, SLC1A3, SLC25A37, SLC2A3, SLC2A6, SLC31A2, SLC36A4, SLC39A8, SLC43A2, SLC43A3, SLC44A1, SLC66A2, SLC6A6, SLC7A5, SLCO4A1, SMCO4, SMIM3, SMPDL3A, SMS, SNAI1, SNN, SNX10, SNX9, SOCS3, SOD2, SPAG9, SPCS3, SPHK1, SPI1, SPPL2A, SQLE, SQOR, SRC, SRGN, ST3GAL2, STARD4, STAT1, STAT3, STEAP4, STK24, STK40, STX11, STX6, STXBP2, SUB1, SURF4, SUSD6, SYK, TCIRG1, TCN2, TET2, TFRC, TGFBI, THBD, THBS1, TIMM13, TIMM17A, TIMP1, TLE3, TLNRD1, TLR2, TLR4, TMED5, TMEM120A, TMEM165, TMEM167A, TNFAIP2, TNFAIP3, TNFAIP6, TNFAIP8, TNFRSF1A, TNFRSF1B, TNFSF8, TNIP1, TNIP2, TNIP3, TNS3, TOM1, TOP1, TP53BP2, TPM4, TPP1, TPST1, TPT1, TRAF1, TRAPPC5, TREM1, TRIM25, TRIP12, TRMT6, TYMP, TYROBP, UAP1, UBE2D1, UBE2D3, UBE2E1, UBE2Z, UBL5, UBR4, UFM1, UPP1, USP32, VASP, VCAN, VDR, VEGFA, VIM, VPS9D1, WARS1, WDFY3, WDR1, WTAP, XBP1, YBX3, YWHAE, YWHAG, YWHAZ, ZBTB43, ZC3H12A, ZDHHC20, ZEB2, ZFP36L1, ZMIZ1, ZNF267, ZNF385A, ZNF706, ZNFX1, ZSWIM6, ZYX
Column: NIHMS1624031-supplement-1624031_Supp_Tab4.xlsx-Cluster_56-OLR1_Classical_Monocyte
Caption: SCN7A and glutamate receptor GRIA1 suggest alveolar fibroblasts are excitable cells with glutamatergic input (**Supplementary Table 4**)

Genes (535): ABI3, ABRACL, ACAA1, ACTB, ACTR2, ADA, ADGRE1, ADGRE2, ADGRE5, ADISSP, ADK, ADM, AGTRAP, AIF1, ALDH3B1, ALDOA, AMPD2, AP1S2, AP2A1, AP2S1, APH1B, APLP2, APOBEC3A, ARAP1, ARHGAP27, ARHGAP4, ARL4A, ARL6IP4, ARPC1A, ARPC1B, ARPC2, ARPC3, ARPC4, ARPC5, ARRB1, ARRB2, ASAH1, ATG3, ATP1A1, ATP1B3, ATP5F1B, ATP5F1E, ATP5MC2, ATP5MJ, ATP6V0B, ATP6V0C, ATP6V1B2, BATF3, BCL2A1, BID, BLOC1S1, BLVRA, BRI3, BTK, C11orf21, C19orf38, C1orf162, C3AR1, C5AR1, C9orf72, CACUL1, CALHM2, CALHM6, CALM2, CALML4, CAMK1, CAP1, CAPNS1, CAPZA2, CAPZB, CARD16, CASP1, CASP4, CAT, CCT5, CD300A, CD300C, CD300E, CD300LF, CD4, CD48, CD55, CD68, CD79B, CD86, CDA, CDC42, CDC42EP2, CDH23, CDK2AP1, CDKN1C, CDKN2D, CEACAM3, CEBPA, CEBPB, CEBPD, CELF2, CFD, CFL1, CFP, CH25H, CHCHD10, CHMP4B, CHP1, CHST15, CHST2, CHST7, CKB, CLEC12A, CLEC2B, CLEC7A, CMTM6, CMTM7, CNIH4, CNPY3, COQ2, CORO1A, CORO1B, COTL1, COX5B, COX6B1, COX7B, COX8A, CPPED1, CPVL, CSF1R, CSGALNACT2, CSK, CST3, CSTA, CSTB, CTSC, CTSS, CUX1, CX3CR1, CXCL16, CYBA, CYBB, CYRIA, CYTIP, DAZAP2, DBNL, DEDD2, DENND10, DICER1, DMXL2, DOCK2, DOK2, DPEP2, DRAP1, DUSP1, DUSP6, EAF2, EHBP1L1, EIF1, EIF1AY, EIF4E2, ELOB, EMP3, ENY2, ERGIC1, ERICH1, ETS2, EVI2B, FAM110A, FAM89B, FCER1G, FCGR3A, FCGRT, FCN1, FFAR2, FGD2, FGL2, FGR, FKBP1A, FLNA, FPR1, FPR2, FRAT2, FTH1, FTL, FYB1, GABARAP, GAPT, GBP2, GCH1, GDI2, GIMAP2, GIMAP8, GLIPR1, GMFG, GNAI2, GNB2, GNG5, GNS, GPBAR1, GPSM3, GRK2, GRK3, GRK6, GSTK1, GSTP1, HCK, HCLS1, HES1, HES4, HHEX, HIGD2A, HK1, HK3, HMOX1, HSBP1, HSPA1A, ICAM2, ICAM3, ICAM4, IER5, IFI30, IFIT2, IFITM2, IFITM3, IFNGR1, IFNGR2, IGSF6, IL10RB, IMPDH1, INSIG1, INSR, IRAK3, ISG15, ITGA4, ITGAL, ITGAX, ITGB2, ITM2B, JAML, JPT1, KCNAB2, KCNE3, KDM1B, KIAA0513, KIAA0930, KLF2, KLF3, KLF4, KYNU, LAMTOR4, LAPTM5, LCP1, LFNG, LGALS9, LILRA1, LILRA2, LILRA4, LILRA5, LILRB1, LILRB2, LILRB3, LIMD1, LIMD2, LIMS1, LMO2, LRRC25, LRRFIP1, LRRK2, LSM6, LSP1, LST1, LTA4H, LY6E, LYL1, LYN, LYPD2, LYST, MACROH2A1, MAFB, MAP2K3, MAP3K1, MAPKAPK3, MARCHF1, MARCKSL1, MBD2, MEF2C, MGAT1, MICOS10, MIDN, MIS18BP1, MKRN1, MLX, MMP24OS, MNDA, MPEG1, MRPS35, MS4A4A, MS4A7, MSN, MTMR11, MTSS1, MX2, MYD88, MYL6, MYO1F, MYO1G, NAAA, NACA, NACA2, NADK, NAGA, NAGK, NAMPT, NAP1L1, NAPRT, NBPF14, NCF2, NDUFA2, NDUFB5, NDUFS6, NEURL1, NFAM1, NFKBIZ, NINJ1, NMI, NOTCH2, NPC2, NPL, NUDT16, NUP214, OAS1, OAZ1, OAZ2, OGFR, P2RY13, PABPC1, PABPC4, PAG1, PAPSS2, PARVG, PCGF5, PECAM1, PFDN5, PFKL, PFN1, PGAM1, PGK1, PGLS, PHC2, PHF19, PIK3AP1, PIK3CG, PILRA, PKN1, PLAC8, PLXNB2, PLXNC1, POLD4, POU2F2, PPCDC, PPM1F, PPM1N, PPP1CA, PPP1R17, PPT1, PRAM1, PRELID1, PRKCB, PRMT2IP, PRR13, PSAP, PSMA4, PSMB10, PSMB8, PSMB9, PSME2, PTEN, PTP4A2, PTP4A3, PTPN18, PTPN6, PTPRC, PYCARD, RAB10, RAB24, RAB8A, RABGAP1L, RALB, RAP1B, RARA, RASGRP2, RBX1, RELT, RGS18, RGS19, RHOA, RHOB, RHOC, RHOG, RILPL2, RIN1, RIN3, RIPOR2, RNASET2, RNF13, RNF130, RNF144B, RNF149, RNH1, RNPEP, ROGDI, RPL8, RPS19, RPS6KA1, RPS9, RRAS, RXRA, S100A11, S100A4, S100A6, SAT1, SCIMP, SEC11A, SEC14L1, SECTM1, SELPLG, SEPTIN9, SERF2, SERP1, SERPINA1, SFMBT2, SH2D3C, SH3BGRL, SH3BGRL3, SH3BP1, SH3BP2, SHKBP1, SIDT2, SIGLEC10, SLA, SLC11A1, SLC24A4, SLC25A3, SLC25A5, SLC25A6, SLC2A6, SLC31A2, SLC43A2, SLC44A2, SLC7A7, SLIRP, SMAP2, SMCO4, SNN, SNX18, SNX27, SOX4, SP110, SPI1, SPN, SPTLC2, SRGAP2B, SSH2, STK17B, STMP1, STX10, STX11, STXBP2, SULF2, SUPT4H1, SYNGR2, TAGLN, TBC1D8, TBXAS1, TCF7L2, TCIRG1, TES, TESC, THEMIS2, TIMP1, TKT, TLE4, TLR4, TMBIM4, TMEM167A, TMPO, TMSB10, TMSB4X, TMT1A, TNFRSF1B, TNFRSF8, TNFSF10, TNFSF13B, TOMM6, TOR2A, TPI1, TPM3, TPPP3, TRAPPC5, TRIB1, TSPAN14, TTYH3, TUT7, TYMP, TYROBP, UBE2R2, UBXN11, UNC119, UNC93B1, UQCRB, UQCRC1, USP3, UTRN, VAMP5, VASP, VMO1, VMP1, VNN1, VNN2, VPS29, VPS35, VSIR, WARS1, WAS, WASF2, WDR1, WDR11, WSB1, YBX1, ZDHHC1, ZEB2, ZFAND5, ZNF106, ZNF385A, ZNF593, ZNF703, ZNF706, ZYX
Column: NIHMS1624031-supplement-1624031_Supp_Tab4.xlsx-Cluster_57-Nonclassical_Monocyte
Caption: SCN7A and glutamate receptor GRIA1 suggest alveolar fibroblasts are excitable cells with glutamatergic input (**Supplementary Table 4**)

Genes (510): ABI3, ACSL1, ACTR2, ADA2, ADCY7, ADGRE2, ADISSP, ADM, AGFG1, AHR, AIF1, ALDH3B1, AMPD2, AOAH, AP1S2, AP2S1, APLP2, APOBEC3A, AQP9, AREG, ARL4A, ARLN, ARPC1A, ARPC1B, ARRB2, ASGR1, ATG3, ATOX1, ATP1A1, ATP1B3, ATP5F1E, ATP5MC2, ATP5MC3, ATP5ME, ATP5MJ, ATP5MK, ATP6V0C, ATP6V1B2, BACH1, BCAT1, BCL2A1, BCL3, BID, BLOC1S1, BLVRB, BRI3, C19orf38, C1orf162, C5AR1, C9orf72, CALHM6, CALML4, CAMK1, CAPNS1, CARD16, CASP1, CASP4, CCDC88A, CCNL1, CCR1, CD14, CD163, CD1D, CD300A, CD300E, CD300LF, CD302, CD36, CD4, CD48, CD52, CD55, CD68, CD93, CDA, CDC42EP2, CDKN1A, CDKN2D, CEACAM4, CEBPB, CEBPD, CFD, CFP, CH25H, CHCHD10, CHCHD7, CHD1, CHST15, CHSY1, CIMAP1B, CISD3, CLEC10A, CLEC12A, CLEC4A, CLEC4E, CLEC7A, CMIP, CMKLR1, CMTM6, CNIH4, COTL1, COX17, COX5B, COX6B1, COX7A2, COX7B, COX7C, COX8A, CPPED1, CPVL, CREB5, CSF1R, CSF3R, CSGALNACT2, CSK, CST3, CSTA, CTSB, CTSH, CTSS, CXCL10, CYBB, CYRIA, DAPK1, DDX21, DENND10, DICER1, DNAJC15, DOCK2, DPYD, DSE, DUSP1, DUSP6, EFHD2, EHBP1L1, EIF1AY, EIF3A, ELOB, EMILIN2, ENTPD1, ENY2, EPB41L3, EREG, ERGIC1, ERICH1, ETS2, ETV6, FAM174C, FCAR, FCER1G, FCGR1A, FCGR2A, FCGR3A, FCGRT, FCN1, FES, FFAR2, FFAR3, FGD2, FGD4, FGL2, FGR, FKBP1A, FKBP5, FLNA, FLVCR2, FNIP2, FOS, FPR1, FPR2, FTL, FYB1, G0S2, GABARAP, GAS7, GCA, GCH1, GIMAP8, GNAI2, GNAQ, GNG5, GNS, GPBAR1, GPCPD1, GRB2, GRINA, GRK2, GRK3, GSTP1, HBEGF, HCK, HCLS1, HES1, HES4, HIGD2A, HIPK2, HIPK3, HK3, HLA-DPA1, HLA-DPB1, HLA-DQA2, HLX, HMOX1, HNMT, HRH2, HSBP1, IER5, IFI27L2, IFI30, IFI6, IFITM2, IFITM3, IFNGR1, IFNGR2, IGSF6, IL10, IL10RA, IL10RB, IL15, IL17RA, IL1B, IL1R2, INSR, IQGAP1, IRAK3, IRF1, IRS2, ISG15, ITGA4, ITGAX, JAML, JUNB, KCNAB2, KCTD12, KDM1B, KIAA0930, KLF4, LAMTOR2, LAMTOR4, LCP1, LCP2, LGALS9, LILRA1, LILRA2, LILRA4, LILRA5, LILRA6, LILRB1, LILRB2, LILRB3, LILRB4, LIMS1, LMO2, LRG1, LRRC25, LRRK2, LST1, LTBR, LY6E, LY86, LY96, LYN, LYST, LYZ, MACROH2A1, MAFB, MAP2K1, MAP3K1, MAP3K3, MAP3K8, MAPKAPK3, MARCHF1, MARCKS, MAT2A, MBD2, MEF2C, MEFV, MERTK, METRNL, MFSD1, MGAT1, MICOS10, MIDN, MKKS, MNDA, MPEG1, MS4A6A, MS4A7, MSN, MT2A, MTHFR, MTMR11, MTSS1, MX2, MXD1, MYD88, NAAA, NAGA, NAIP, NAMPT, NAPRT, NBPF14, NCF2, NDUFA2, NDUFB1, NDUFS6, NFAM1, NFIL3, NICOL1, NISCH, NOP10, NOTCH2, NPC2, NR4A2, NUDT16, NUP214, OAZ1, OAZ2, OGFR, OSM, OTUD1, P2RY13, PABPC1, PAG1, PCGF5, PECAM1, PET100, PGLS, PHC2, PICALM, PID1, PIK3AP1, PILRA, PIM1, PIM3, PLAC8, PLEC, PLSCR1, POLE4, POLR2L, POMP, POU2F2, PPIF, PPM1F, PPT1, PRAM1, PRELID1, PREX1, PRKACA, PRMT9, PSAP, PSENEN, PSME2, PTEN, PTPRC, PTPRE, PYCARD, QKI, RAB10, RAB20, RAB24, RAB31, RAC1, RB1, RBM47, RBMS1, RBP7, RBX1, RCBTB2, RGS18, RGS19, RGS2, RHOA, RHOB, RHOG, RILPL2, RIN3, RIPOR2, RNASE6, RNASET2, RNF130, RNF144B, RNF149, RNF7, RP2, RPL23, RPL28, RPS13, RPS24, RPS26, RPS9, RXRA, RYBP, S100A11, S100A4, S100A6, S100A8, S100A9, SASH1, SAT1, SCIMP, SCO2, SEC14L1, SECTM1, SERF2, SERP1, SERPINA1, SERPINB9, SFMBT2, SH2B3, SH3BP2, SH3TC1, SIDT2, SIGLEC10, SIGLEC14, SKAP2, SLA, SLC11A1, SLC1A3, SLC20A1, SLC24A4, SLC25A5, SLC25A6, SLC2A3, SLC31A2, SLC43A2, SLC7A7, SLIRP, SMAP2, SMCO4, SNN, SNRPG, SOCS3, SPI1, SPTLC2, SSH2, ST8SIA4, STAT1, STK17B, STX11, STXBP2, TBC1D8, TBXAS1, TCF7L2, TCIRG1, TCN2, TES, TFRC, THBD, THBS1, THEMIS2, TIMM13, TIMM8B, TIMP1, TIMP2, TLR1, TLR2, TLR4, TLR8, TMEM167A, TMEM170B, TMEM258, TMPO, TMSB10, TNFAIP2, TNFRSF1A, TNFRSF1B, TNFSF13B, TOMM6, TOP1, TPP1, TRAPPC5, TRIB1, TRIM25, TSEN34, TSPAN14, TTYH3, TUT7, TXNDC17, TYMP, TYROBP, UBE2R2, UNC93B1, UPP1, UQCR11, USP15, UTRN, VAMP5, VAMP8, VASP, VCAN, VMP1, VNN1, VPS35, VSIR, WAC, WARS1, WDR26, WSB1, YBX1, YBX3, ZDHHC20, ZEB2, ZFP36L1, ZNF106, ZNF331, ZNF385A, ZNF703, ZNF706, ZYX
Column: NIHMS1624031-supplement-1624031_Supp_Tab4.xlsx-Cluster_58-Intermediate_Monocyte
Caption: SCN7A and glutamate receptor GRIA1 suggest alveolar fibroblasts are excitable cells with glutamatergic input (**Supplementary Table 4**)

Paper: PMC7704697 (part 29 of 30)
